Paper: PMC7260363
Source: Rummagene, which extracts columns of genes from supplementary tables. Genes are given as human symbols even where the study used another organism, and not in the table's order.

Column: 41598_2020_65636_MOESM1_ESM.docx-3-Gene
Caption: many decades (i.e.: Gs/cAMP and β-arrestin), new pathways might also be revealed (Supplementary Fig. **S1**)  Supplemental information
Genes (16): GNA11 GNA12 GNA13 GNA14 GNA15 GNAI1 GNAI2 GNAI3 GNAL GNAO1 GNAQ GNAS GNAT1 GNAT2 GNAT3 GNAZ
